Paper: PMC6053835
Source: Rummagene, which extracts columns of genes from supplementary tables. Genes are given as human symbols even where the study used another organism, and not in the table's order.

Column: 12885_2018_4639_MOESM1_ESM.xlsx-Ark1-Gene
Caption: In total, **1**  Table S1. Private mutations. Abbreviations: SIFT (sort intolerant from tolerant), PP (mutation private to the primary tumour), PM (mutation private to the metastasis). (XLSX 50 kb)
Genes (371): ABCA12, ABL2, ACHE, ACVR1B, ADAMTS3, ADAMTSL3, ADGRG7, AGAP1, AHNAK2, ALB, AMPD1, ANKAR, ANKRD13C, ANO4, AP5M1, APOB, AQP9, ARHGAP29, ARHGAP32, ARMC12, ARRDC4, ARSD, ARSL, ARV1, ASTN2, ATAD3B, ATP6V0A1, ATP6V1G1, ATP9A, B3GLCT, B3GNT7, BBS9, BCLAF1, CABS1, CACNA1C, CACNA1H, CACNG7, CAPNS1, CAPRIN1, CARNS1, CASP3, CATSPER4, CBLB, CCDC144A, CCDC60, CCN4, CDC123, CDCA8, CDK5RAP3, CFAP161, CFAP47, CHD9, CHGB, CHST15, CLCA1, CLIP1, CLSTN2, CNTN5, CNTN6, COL12A1, COL4A5, COL5A1, COX7B2, COXFA4L2, CPEB1, CPLANE1, CPSF2, CRTC1, CSMD1, CTTNBP2, CUL9, CYP4A22, CYP7A1, DAB2IP, DCAF4L2, DDX11, DDX56, DENND4A, DIP2C, DLST, DMRT1, DNAH10, DNAH11, DNAH5, DNAH8, DNASE1L3, DOT1L, DPY19L2, DYNC2H1, DYSF, DZIP1, DZIP3, EEF1A1, EEFSEC, EFHB, EFHC2, EGR1, ELN, EP400, EPDR1, EPHA2, EPHA3, ESR2, FAM135B, FAM13C, FAM234B, FAM47A, FAM47B, FAT3, FAT4, FBN2, FBXO10, FBXO42, FBXO5, FGF5, FLG, FLII, FLT1, FOXG1, FREM3, FRZB, FSIP2, GALNT14, GGN, GMNC, GNAL, GPC5, GRM7, GUCY1A2, GUCY1B1, H1-5, H2AZ2, HADHA, HERC2, HHIPL1, HMG20A, HMMR, HNRNPA2B1, HTR4, IGFN1, IL4R, INPP4A, INPP4B, IRS4, ITPK1, JUP, KCNA4, KCNH3, KCNK2, KDM1A, KIAA1755, KIF3B, KIR3DL2, KPNA5, KREMEN1, KRT80, KRTAP13-1, LACC1, LAS1L, LCOR, LILRB4, LIN7A, LLGL2, LPAR4, LRTM3, LTBR, LYRM7, MAGEB4, MAMLD1, MANEA, MAPK1, MARVELD3, METTL26, MGAM, MLIP, MLNR, MOCOS, MPO, MUC2, MYH7, MYH8, MYO5C, MYOC, NBEA, NCAM1, NCKIPSD, NCOA6, NDUFA12, NDUFS2, NEDD4, NEXMIF, NIPBL, NKAIN2, NKPD1, NLGN1, NOTCH3, NOX4, NPAP1, NQO2, NRBP2, NRXN3, NTNG1, NUP155, OBSCN, OLIG3, OR10C1, OR1N1, OR2M7, OR4A16, OR4A47, OR51G1, OR5D14, OR5K3, OR7A5, OR8H3, OSGEPL1, OTOGL, PABIR2, PACRG, PALM3, PATJ, PCDH10, PCDHA1, PCDHA2, PCDHB10, PCDHGC4, PCLO, PCNX3, PCSK5, PDE5A, PDHA2, PEX1, PHLDB1, PIGN, PIK3CA, PKD1L2, PLA1A, PLEKHA3, POTEE, PPFIA2, PPP2R3A, PRKD2, PRMT7, PRNP, PRXL2A, PTGES, PTGS2, PTPRQ, PTPRT, PZP, RACGAP1, RAD23B, RAPGEF6, RBM26, RCBTB2, RCOR3, REV1, RFX2, RIMBP2, RIMS1, RMDN3, RXFP3, SAXO6, SCARA5, SCFD2, SCML2, SCN3A, SEMA3D, SENP2, SHANK2, SLC12A6, SLC16A7, SLC22A16, SLC25A24, SLC2A10, SLC35A2, SLC44A4, SLC45A1, SLC7A9, SLFN11, SLIT2, SLITRK2, SLITRK6, SLX4, SMAD4, SMARCAL1, SMC5, SMOC1, SMOX, SMUG1, SMYD2, SORBS1, SORBS2, SORCS1, SPAM1, SPATA31C1, SPATA6L, SPIRE1, SRCAP, SRGAP2, STAB1, STAB2, STAG1, STAG2, STK32B, STON2, SUPT20H, SUV39H1, SYNE1, SYTL3, TAAR6, TAF1L, TAS2R38, TCF12, TCP11, TENM3, TERB2, TGFBR1, THSD7B, TIMM13, TM9SF2, TMPRSS6, TNR, TPTE, TRIM49, TRPC3, TRPM3, TSLIG2, TSSC4, TTC3, TTLL7, TTN, TUBA3C, TXNDC11, TYW3, UCK2, UGT2B28, USP34, VEGFC, VN1R4, VPS13C, VPS54, WASHC1, WDR72, WNK1, XIRP2, XKR7, ZBTB38, ZC3H15, ZC3H4, ZCCHC8, ZDHHC11, ZDHHC5, ZFHX2, ZFHX3, ZFHX4, ZFP82, ZIC3, ZIC5, ZMYND11, ZNF181, ZNF224, ZNF431, ZNF454, ZNF546, ZNF570, ZNF619, ZNF638, ZNF667, ZNFX1, ZSCAN1
